Gene lists read by software from the paper's tables and supplementary files (Rummagene). Names were converted to human gene symbols, whatever the organism studied; row order is not kept.

Genes (671): ABHD14B, ABHD2, ABLIM1, ACVR1B, ADGRA2, AHCYL2, AHNAK, AHNAK2, AIF1L, AJUBA, AKAP12, AKAP19, ALAD, ALDH3A2, ALDH6A1, ALOXE3, ALX1, AMFR, AMOTL1, AMOTL2, ANAPC16, ANG, ANGPT2, ANGPTL7, ANK2, ANKRD35, ANKRD50, ANKS1A, ANO1, APCDD1, APH1B, APP, ARHGAP23, ARHGAP31, ARHGEF26, ARHGEF37, ARHGEF5, ARID1B, ARID5B, ARMCX1, ARNT2, ARSD, ASB9, ASS1, ATL1, ATP2B4, ATXN7L3B, AUTS2, BAG3, BAIAP2, BBIP1, BBS1, BBS2, BCAN, BCHE, BCL11A, BCL11B, BCL2, BEX5, BMP2, BMP7, BOC, BTG1, C11orf58, C12orf57, C14orf132, C1orf116, C1orf21, C3orf70, C5orf46, CA12, CA5B, CABLES1, CADM1, CADPS2, CAV1, CAVIN1, CBX5, CBX7, CCDC3, CCDC50, CCL27, CCNB1IP1, CCND2, CCNI, CD1A, CD207, CD44, CD59, CD82, CDC42SE1, CDHR1, CDK19, CDKN1C, CDON, CEBPA, CELSR2, CEP170B, CEP68, CERS3, CFAP68, CFH, CGNL1, CHL1, CHP1, CHP2, CIRBP, CLDN1, CLSTN1, CMBL, CNBP, CNRIP1, CNTN1, CNTN3, COBL, COCH, COL17A1, COL27A1, CORO2B, COX15, CPQ, CREBL2, CRIP1, CRIP2, CRTAC1, CRTAP, CRYL1, CRYM, CSPG4, CSRP1, CST1, CST6, CTDSP2, CTDSPL, CTNNA1, CTNNBIP1, CTSF, CXCL14, CYB561A3, CYB5R1, CYBRD1, CYGB, DACT2, DCHS1, DCT, DDHD2, DDX3X, DEGS1, DENND1A, DIP2C, DIPK1C, DISP1, DIXDC1, DLC1, DLG5, DMD, DMKN, DNAI3, DNAJB2, DNM1, DNMBP, DOCK5, DPYSL2, DPYSL3, DSC3, DSP, DSTYK, EDNRB, EEF1AKMT3, EEF1D, EEF2K, EFHD1, EFS, EGFR, EGLN3, EIF2S3, EIF3L, EIF4B, EIF4EBP2, EIF5A, EMP2, ENDOD1, ENPP2, ENTREP1, EPHB6, EPHX2, EPPK1, ERBB3, ETV1, ETV5, EVA1A, EVPL, EXPH5, EXTL1, EZR, F2RL1, F3, F5, FABP7, FAM149A, FAM234B, FAT2, FBL, FBLN1, FBXL16, FBXO21, FBXO7, FBXW7, FCER1A, FCGBP, FERMT1, FEZ1, FGFBP2, FGFR2, FGFR3, FHOD3, FLG2, FOXN1, FOXN3, FOXO1, FOXQ1, FRMD4B, FXYD1, FXYD3, FZD10, GAPDHS, GAS1, GAS6, GATA3, GATM, GCNT2, GDPD2, GFRA1, GGT6, GID4, GJB3, GJC1, GLG1, GLMP, GLTP, GLUD1, GMPR, GNAQ, GNG12, GNG2, GPC1, GPM6B, GPR27, GPR37, GPRC5B, GPX3, GRHL2, GRIA1, GSN, GSTA3, GSTM3, GSTT1, GTF2F1, GYG2, H2AC25, H6PD, HACD1, HACL2, HHATL, HIPK2, HKDC1, HLA-DQB2, HLF, HMCES, HMCN1, HNRNPA0, HNRNPDL, HOPX, HOXA7, HPGD, HPSE2, HR, HSD17B8, HSPA12A, HSPB2, ID4, IFFO2, IFT122, IGF1R, IGFBP3, IGSF11, IL11RA, IL17D, IL1R2, IL20RB, IL37, IMPDH2, INAVA, INPP5A, INSR, IRF6, IRS1, IRS2, ITGA9, ITGB4, JAG2, JAK1, JAM3, JUP, KANK1, KAT5, KAT8, KAZN, KCNJ13, KCNK7, KCTD1, KCTD15, KDSR, KIAA1549L, KIAA1671, KIF13A, KIF1B, KIF26B, KLC3, KLF13, KLF4, KLF5, KLHL21, KLK1, KLK11, KMT2A, KPLCE, KRT15, KRT2, KRT31, KRT33A, KRT5, KRT77, KRT85, KRTAP1-1, KRTAP1-5, KRTAP10-12, KRTAP11-1, KRTAP2-2, KRTAP3-1, KRTAP3-3, KRTAP4-1, KRTAP4-12, KRTAP4-3, KRTAP4-9, KRTAP9-4, KRTAP9-8, LAMP2, LANCL2, LCE1B, LCE2B, LDAF1, LDLRAD3, LDOC1, LEPR, LETMD1, LFNG, LGALSL, LGI3, LGR4, LHFPL3, LHX2, LPAR1, LRIG1, LRIG3, LRP4, LRRC1, LRRN4CL, LY6D, LY6G6C, LYPD6B, LYRM4, LZTS1, MAL, MAMDC2, MAML3, MAP2, MAP3K1, MAP4, MAPRE2, MBNL2, MCC, MCOLN3, MEGF10, MEGF9, METTL9, MFAP3L, MFF, MITF, MLANA, MMP28, MOB3B, MOK, MRPS27, MSRB2, MT1X, MTHFD1L, MTMR2, MTURN, MXI1, MYADM, MYCL, MYH14, MYO5A, NAV3, NDFIP2, NDN, NDRG1, NDRG2, NEBL, NECTIN1, NEO1, NFATC1, NFATC2, NFIA, NFIB, NFIC, NFIX, NHSL1, NIN, NOB1, NOP53, NPTX2, NRARP, NRCAM, NSFL1C, NSG1, NUPR1, NYNRIN, OCA2, OLFML2A, ORAI1, ORAI3, OSBPL9, OSTM1, OTUD1, OVOL1, P3H2, PABPC4, PAIP2B, PALM, PAMR1, PAPLN, PARD3, PARD6G, PARVA, PAX3, PCDH7, PDZD2, PEBP1, PEG10, PERP, PEX5, PFDN5, PFKFB2, PFKM, PHB2, PHGDH, PHLPP1, PHYHD1, PHYHIP, PIP, PIP4K2A, PIR, PITPNM3, PKNOX2, PKP1, PKP3, PLA2G4C, PLAC9, PLLP, PLPP2, PLPPR4, PLXNC1, PMP22, PNRC1, POF1B, POLR1E, POU2F3, POU3F3, PPL, PPP1R13L, PPP1R14C, PPP1R3C, PPP2R2C, PPP2R3A, PRELP, PRKCZ, PRRC2B, PRSS23, PRXL2A, PSAT1, PSMD11, PSORS1C2, PTGS1, PTPN13, PTPN14, PTPN21, PTPRF, PTPRS, PTPRZ1, PYGL, R3HDM2, RAB11A, RAB3D, RAB40C, RAPGEFL1, RARG, RASSF3, RCAN3, REPS1, RETSAT, RGMB, RNASE4, RNF43, RORA, RPL10A, RPL14, RPL15, RPL22, RPL27A, RPL28, RPL31, RPL37A, RPL38, RPLP2, RPS11, RPS15A, RPS23, RPS28, RPUSD4, RRAGD, RSL1D1, RXRA, RXRG, RYR1, SAMD4A, SAP18, SAP30, SAP30L, SASH1, SBSN, SCGB1D2, SCRG1, SDC1, SDC2, SDC3, SDC4, SEMA3C, SERPINA12, SF3A2, SGCD, SH3BP4, SH3GLB2, SH3RF1, SH3RF2, SIK2, SKI, SKP1, SLC12A2, SLC16A10, SLC1A4, SLC2A13, SLC35F1, SLC44A2, SLC47A1, SLCO4A1, SMARCA2, SMARCD2, SNAI2, SNCA, SNX1, SORBS1, SORBS2, SORBS3, SOX10, SOX15, SOX5, SOX9, SP1, SPARCL1, SPINT2, SPPL3, SPRED1, SPTBN1, SPTBN2, SSBP2, SSBP3, ST3GAL6, ST6GALNAC2, STAMBPL1, STARD5, STK24, STK26, STK32A, STXBP6, SUSD2, SWAP70, SYNE3, SYNM, TACC2, TACSTD2, TBC1D16, TBC1D24, TBC1D4, TCERG1L, TCF3, TCF7L2, TCTN2, TFAP2B, TFDP2, TIMP3, TINCR, TLCD3A, TLE1, TM7SF3, TMEM108, TMEM18, TMEM204, TMEM220, TMEM245, TMEM43, TMEM47, TMOD1, TMX4, TNS4, TOLLIP, TOM1L2, TP63, TPCN2, TPPP, TPPP3, TPRG1L, TRAF3IP2, TRAK1, TRIM29, TRIM9, TRMT9B, TRPM1, TSC22D3, TSHZ1, TSPAN7, TTR, TUFT1, TUSC1, TXNIP, UBE2I, UBE4B, UBXN1, UST, VAMP2, VEPH1, VPS26B, WFDC5, WIF1, WLS, WNK4, WNT3, WNT4, XYLT1, ZC3H4, ZCCHC24, ZFYVE21, ZHX2, ZNF106, ZNF395, ZNF462, ZNF652, ZNF704, ZNF706, ZSCAN18
Column: oncotarget-07-15065-s003.xlsx-Supplementary_Table_S2-Supplementary_Table_S2_Underexpressed_genes_in_primary_melanomas_compared_to_benign_nevi_by_Significance_Analysis_of_Microarrays_SAM
Caption: overexpressed ≥1.5-fold (Supplementary Table S1) and 1042 probe sets representing 731 genes underexpressed ≥1.5-fold (**Supplementary Table S2**)

Genes (78): ACSL3, APOD, ARHGEF40, ARPC1B, ATP1A1, BACE2, BIN3, BIRC7, CD63, CDH19, CDK2AP1, CDKN2C, CHST11, CNN3, CNP, CNPY2, COL9A3, CSPG4, DCBLD2, DUSP4, DUSP6, ELOVL2, ETV5, FKBP11, FLOT1, FN1, GANAB, GJB1, GLMP, GNG5, HHATL, HYOU1, IGFBP2, INPP5F, KCNN4, LEF1, MELTF, MMP16, NES, NPTX2, ODC1, P4HA1, PACSIN2, PKM, PLA1A, PLAT, PLEKHB1, PLOD2, PLOD3, POPDC3, PSMB4, PSRC1, RHOC, S100A1, S100B, SCCPDH, SCRG1, SDC3, SERPINA3, SERPINE1, SH2B3, SHC1, SHISA2, SLC27A3, SORT1, SOX10, SPRY2, SPRY4, SRGAP1, ST3GAL6, TBX2, TIMP3, TLNRD1, TYR, UPP1, USP54, VEGFA, ZMAT3
Column: oncotarget-07-15065.nxml--Gene
Caption: in cell adhesion, migration, invasion, or angiogenesis, such as SERPINH1 [10], LGALS1 [11], SULF1 [1**2**]  Gene expression in primary melanomas most significantly associated with short survival by SAM survival analysisaMelanoma cells vs normal melanocytescPLA1ACNPFN1ATP1A1P4HA1RHOCSCRG1SLC27A3S100BSERPINA3DUSP4CD63DUSP6ELOVL2SORT1SHC1BIN3MFI2PACSIN2NESPSRC1USP54ETV5CDK2AP1APOC2 / APOC4ARHGEF40CNN3SPRY4PLOD2SDC3GNG5HHATLC8orf44-SGK3 / SGK3CDH19BIRC7VEGFAGAPDHP73NPTX2ARPC1BGANABSPRY2ODC1SH2B3DCBLD2LEF1PSMB4TIMP3CSPG4ACSL3MESDC1INPP5FST3GAL6COL9A3APODTBX2FKBP11HYOU1SRGAP1TYRCHURC1-FNTB / FNTBPLEKHB1CHST11PLATSCCPDHPOPDC3SOX10ZMAT3PKMCDKN2CMMP16MCAM / MIR6756SERPINE1PLOD3GJB1KCNN4SHISA2BACE2S100A1IGFBP2UPP1FLOT1C1orf85CNPY2

Paper: PMC4924771
